Paper: PMC12531430
Source: Rummagene, which extracts columns of genes from supplementary tables. Genes are given as human symbols even where the study used another organism, and not in the table's order.

Column: CAC2-45-1247.nxml-TABLE_1-Regulatory_enzymes
Genes (6): SIRT7, SIRT5, KAT2A, KAT5, CDYL, SIRT1

Column: CAC2-45-1247.nxml-TABLE_2-Regulatory_enzymes
Genes (8): AARS1, HDAC2, KAT2A, HAT1, SIRT5, YEATS4, KAT7, EP300

Column: CAC2-45-1247.nxml-TABLE_3-Target_protein
Genes (9): ALDH1A1, NUSAP1, FBN1, PGK1, PRMT5, DCBLD1, MFF, S100A10, NAT10

Column: CAC2-45-1247.nxml-TABLE_4-Target_protein
Genes (16): ME2, AK2, PRKACA, PDHA1, PGAM1, ENO1, TKT, G6PD, MTHFD1, ACOX2, PRMT5, LDHA, LACTB, SHMT2, PIK3C3, METTL16
